Paper: PMC10988720
Source: Rummagene, which extracts columns of genes from supplementary tables. Genes are given as human symbols even where the study used another organism, and not in the table's order.

Column: FEB4-14-695-s002.pdf-0-ensembl_id
Genes (53): ARHGAP26 ARHGEF39 ARMC7 ATP7A BCDIN3D BCL2 C1orf52 CCDC154 CCDC88A CCL20 CCNF CENPA CENPE CENPL CXCL10 CXCL8 EMILIN2 FAM13A FAM13B FAM222A FMO1 GABRG2 GTSE1 H3-3B HMMR HOXA2 HSPA1L KIAA1755 KLHL29 LCMT2 LEAP2 MATCAP2 NFIB PCF11 PDE3B PIK3R3 PJVK PLK1 PPP1CC PSRC1 RANBP6 RNF150 SLC16A10 SMG9 TASOR TEX36 TNS3 TXNIP VXN ZBTB14 ZC3H4 ZDHHC14 ZNF354C

Column: FEB4-14-695-s002.pdf-0-symbol
Genes (54): ARHGAP26 ARHGEF39 ARMC7 ATP7A BCDIN3D BCL2 C1orf52 CCDC154 CCDC88A CCL20 CCNF CENPA CENPE CENPL CXCL10 CXCL8 EMILIN2 FAM13A FAM13B FAM222A FMO1 GABRG2 GTSE1 H3-3B HMMR HOXA2 HSPA1L KIAA1755 KIF15 KLHL29 LCMT2 LEAP2 MATCAP2 NFIB PCF11 PDE3B PIK3R3 PJVK PLK1 PPP1CC PSRC1 RANBP6 RNF150 SLC16A10 SMG9 TASOR TEX36 TNS3 TXNIP VXN ZBTB14 ZC3H4 ZDHHC14 ZNF354C

Column: FEB4-14-695-s002.pdf-1-ENSG00000184661
Genes (54): ABCA1 ACTR3B ARMC5 ATP1A2 AURKA C9orf40 CCL2 CCNB1 CDCA2 CDS1 CENPE CPSF6 CSKMT EDC3 EPHB1 EPOP FAM47A FASLG FUBP1 GEN1 H4C2 H4C7 H4C9 HNRNPDL HOXA1 ID1 IGFBP5 IGFL4 LNP1 NABP1 NDC80 NR2C2 PRPF38B RETREG1 SACK1D SCLT1 SRSF8 SULT4A1 THAP10 TNFRSF10D TNR TSHZ1 TSPAN2 UBR7 USP26 ZAR1L ZKSCAN8 ZNF230 ZNF425 ZNF547 ZNF689 ZNF831 ZRANB3 ZSCAN5A

Column: FEB4-14-695-s002.pdf-1-CDCA2
Genes (58): ABCA1 ACTR3B ARMC5 ATP1A2 AURKA C9orf40 CCL2 CCNB1 CDCA2 CDS1 CENPE CPSF6 CSKMT EDC3 EPHB1 EPOP FAM47A FASLG FSAF1 FUBP1 GEN1 H4C2 H4C7 H4C9 HNRNPDL HOXA1 ID1 IGFBP5 IGFL4 LNP1 LY6G5B NABP1 NDC80 NR2C2 PPP1R10 PRPF38B RETREG1 SACK1D SCLT1 SRSF8 SULT4A1 THAP10 TNFRSF10D TNR TRIM27 TSHZ1 TSPAN2 UBR7 USP26 ZAR1L ZKSCAN8 ZNF230 ZNF425 ZNF547 ZNF689 ZNF831 ZRANB3 ZSCAN5A

Column: FEB4-14-695-s002.pdf-2--
Genes (59): B3GALT9 BAG1 BMP7 BOC BTG4 BUB1B CABIN1 CCDC18 CCL27 CDCA3 CDCA8 CDK5 CDKN2C CEP76 CKAP2 CYP26A1 DCP2 DGKB DNAAF19 DSE DYNLRB2 EFCAB13 ELF5 ERI2 FARS2 FBXO5 G2E3 GABRB2 HELQ HOXD8 KCNJ16 KIF18A KIF20A KRT80 LIAS LIPT2 LRRC66 LTO1 MTSS1 NTN4 PDE4D PEX12 QNG1 RHBDL3 RUNX3 SECISBP2L SMCR8 SNX11 SYT17 TMEM185B TNFRSF19 TOGARAM1 TTK UBE2A VPS50 VSIR WDFY2 ZNF621 ZNF827

Column: FEB4-14-695-s002.pdf-2-NLRP11
Genes (60): BAG1 BMP7 BOC BTG4 BUB1B CABIN1 CC2D2B CCDC18 CCL27 CDCA3 CDCA8 CDK5 CDKN2C CEP76 CKAP2 CYP26A1 DCP2 DGKB DNAAF19 DSE DYNLRB2 EFCAB13 ELF5 ERI2 FARS2 FBXO5 G2E3 GABRB2 HELQ HOXD8 KCNJ16 KIF18A KIF20A KRT80 LIAS LIPT2 LRRC66 LTO1 MTSS1 NKRF NTN4 PDE4D PEX12 QNG1 RHBDL3 RTN3 RUNX3 SECISBP2L SMCR8 SNX11 SYT17 TMEM185B TNFRSF19 TOGARAM1 TTK VPS50 VSIR WDFY2 ZNF621 ZNF827

Column: FEB4-14-695-s002.pdf-3-ENSG00000068028
Genes (51): AKIRIN2 ANKRD29 ANLN AP5M1 ARHGEF11 ATF1 ATRIP BEST1 CALM1 CCDC85A CFAP141 DACH1 DCP2 DR1 F2RL3 FNTB GABPB1 H2AC6 HNRNPDL HOXA11 HYLS1 INKA2 IRX5 ITGB8 JMJD6 KDM8 KIF23 KLHL42 KRCC1 LDLRAD4 MB NAV2 NCALD NDNF NEDD4L NFKBIA NUP98 PPM1D RASL11B SATB1 SLC1A3 SMCO3 TAF1 TAS2R7 TOP3B TSNAXIP1 UCP3 ZFP64 ZNF446 ZNF521 ZNF558

Column: FEB4-14-695-s002.pdf-3-RASSF1
Genes (52): AKIRIN2 ANKRD29 ANLN AP5M1 ARHGEF11 ATF1 ATRIP BEST1 CALM1 CCDC85A CFAP141 CHURC1-FNTB DACH1 DCP2 DR1 F2RL3 GABPB1 H2AC6 HNRNPDL HOXA11 HYLS1 INKA2 IRX5 ITGB8 JMJD6 KDM8 KIF23 KLHL42 KRCC1 LDLRAD4 MB NAIP NAV2 NCALD NDNF NEDD4L NFKBIA NUP98 PPM1D RASL11B SATB1 SLC1A3 SMCO3 TAF1 TAS2R7 TOP3B TSNAXIP1 UCP3 ZFP64 ZNF446 ZNF521 ZNF558

Column: FEB4-14-695-s002.pdf-4-ENSG00000136122
Genes (52): ADGRA2 ATP11A C9orf85 CAND1 CD69 CDX2 CHORDC1 CST9 CYP24A1 DNAJB6 ECT2 EDN3 ELP3 EN2 ENOX1 FASTKD3 FSAF1 GOSR1 HOXA7 IGFL4 INAVA KCNRG KIAA0825 LIPT2 LRRIQ1 MAFB MCM3AP MRGPRF MTNR1A MYPN NMNAT1 NR2F1 OR5W2 PAX2 PPHLN1 PTPN22 RACGAP1 RASGRP3 RUNDC3A ST7 TMEM209 TMEM217 TOGARAM1 TP53RK TPX2 TRIM51 TVP23C-CDRT4 ZCCHC2 ZKSCAN2 ZMYND12 ZMYND19 ZSWIM3

Column: FEB4-14-695-s002.pdf-4-BORA
Genes (55): ARHGAP11A ATP11A BRF2 C9orf85 CAND1 CD69 CDX2 CHORDC1 CST9 CYP24A1 DNAJB6 ECT2 EDN3 ELP3 EN2 ENOX1 FASTKD3 FSAF1 GOSR1 H2BC14 IGFL4 INAVA KCNRG KIAA0825 LIPT2 LRRIQ1 MAFB MCM3AP MRGPRF MTNR1A MYPN NMNAT1 NR2F1 OR5W2 PAX2 PPHLN1 PTPN22 RACGAP1 RASGRP3 RUNDC3A RYBP SERTAD4 ST7 TMEM209 TMEM217 TOGARAM1 TP53RK TPX2 TRIM51 TVP23C-CDRT4 ZCCHC2 ZKSCAN2 ZMYND12 ZMYND19 ZSWIM3

Column: FEB4-14-695-s002.pdf-5-ENSG00000258661
Genes (34): AMER1 CCNC CHAF1A DEPDC1 DHX15 ERI2 GAS2L3 GINS1 GTSE1 HJURP IQCF3 IRX5 ITCH LRP1B MAGOHB MPPED1 NSUN2 NUDT6 OR13C5 PUM3 PURB RPS19 SGO2 SHPRH SLC25A12 SRSF3 TTC32 TTC6 TTK VCX2 ZCCHC14 ZKSCAN5 ZNF124 ZNF90

Column: FEB4-14-695-s002.pdf-5-RP11-964E11_2
Genes (35): AMER1 C6orf120 CCNC CHAF1A DEPDC1 DHX15 ERI2 GAS2L3 GINS1 GTSE1 HJURP IQCF3 IRX5 ITCH LRP1B MAGOHB MPPED1 NSUN2 NUDT6 OR13C5 PUM3 PURB RPS19 SGO2 SHPRH SLC25A12 SRSF3 TTC32 TTC6 TTK VCX2 ZCCHC14 ZKSCAN5 ZNF124 ZNF90

Column: FEB4-14-695-s004.pdf-0-ensembl_id
Genes (48): AARS1 ACE2 ANGPT1 ASNS BEX2 BTK CABCOCO1 CACNA1E CADPS2 CCDC83 CDH15 CHAC1 CSTA CTC1 DDIT3 DDIT4 ELOVL4 FBXL2 GDF15 GRB10 GRID1 HLX HNF4G HTR2A IFNA1 INHBE JDP2 LIN7B LRATD2 MAPK10 NIBAN1 PCK2 PITPNM2 PROC RAB3IL1 SCN5A SDC2 SESN2 SIK1 SIM2 SLC6A9 SLC7A11 SRPK3 TMEM231 TMEM255A TRIB3 TUSC3 ULBP1

Column: FEB4-14-695-s004.pdf-0-symbol
Genes (52): AARS1 ACE2 ANGPT1 ASNS BEX2 BTK CABCOCO1 CACNA1E CADPS2 CCDC83 CDH15 CHAC1 CSTA CTC1 DDIT3 DDIT4 ELOVL4 FBXL2 GDF15 GRB10 GREM1 GRID1 HLA-DPB1 HLX HNF4G HTR2A IFNA1 INHBE JDP2 LIN7B LRATD2 MAPK10 NIBAN1 OR2B3 PCK2 PITPNM2 PROC RAB3IL1 SCN5A SDC2 SESN2 SIK1 SIM2 SLC6A9 SLC7A11 SRPK3 TMEM231 TMEM255A TREX1 TRIB3 TUSC3 ULBP1

Column: FEB4-14-695-s004.pdf-1-ENSG00000163993
Genes (56): AKR1C2 ALDH1A2 AREG ARHGEF2 C16orf46 C2orf66 CATSPERD CBLB CBS CD68 CD8A CEACAM18 CEBPG CEP85L CHMP4C CTH CYTL1 DNAH14 EEF1AKMT3 FAM124A FBXW10 G0S2 GJB2 GOLGA8A GPR174 GPT HKDC1 HMOX1 HPSE IFIT3 KCNG1 KIF3A KLHDC8A KRT36 LRRTM2 MAGEE2 MAJIN MAPK7 MESP1 MNDA MORN4 MTHFD2 NETO1 NLRP7 OR8B8 PGM5 POPDC1 PRMT2IP RBM12 RFX8 SCN3A SMC1B SORCS2 TAMALIN TRAF3IP2 TUBE1

Column: FEB4-14-695-s004.pdf-1-S100P
Genes (56): ADAM2 AKR1C2 ALDH1A2 AREG ARHGEF2 C16orf46 C2orf66 CATSPERD CBLB CBS CD8A CEACAM18 CEBPG CEP85L CHMP4C CTH CYTL1 DNAH14 EEF1AKMT3 FAM124A FBXW10 G0S2 GJB2 GOLGA8B GPR174 GPT HKDC1 HMOX1 HPSE IFIT3 KCNG1 KIF3A KLHDC8A KRT36 LRRTM2 MAGEE2 MAJIN MAPK7 MESP1 MNDA MORN4 MTHFD2 NETO1 NLRP7 OR8B8 PGM5 POPDC1 PRMT2IP RBM12 RFX8 SCN3A SMC1B SORCS2 TAMALIN TRAF3IP2 TUBE1

Column: FEB4-14-695-s004.pdf-2-ENSG00000051108
Genes (49): ADGRF1 ANTXRL ARL13A ATF4 ATG2A ATG9A ATN1 AZIN2 BCL2L10 C11orf68 CASQ2 CCDC190 CCL18 CEBPB CEP85L CORO2B CXCL11 DNAI2 DRC8 ELOVL7 FAM107B FAM78A GK5 GPT2 GPX1 GPX5 GRK3 ICOS KLHDC9 M1AP METRNL NALCN NNMT NPHS2 NXNL2 OPN1SW OR5M11 PHGDH POU5F2 RET RWDD2A SCGB2A2 SERPING1 SPATA17 TEC TNRC18 TSLIG3B ZFP36L1 ZNF81

Column: FEB4-14-695-s004.pdf-2-HERPUD1
Genes (49): ABCB6 ADGRF1 ANTXRL ARL13A ATF4 ATG2A ATN1 AZIN2 BCL2L10 C11orf68 CASQ2 CCDC190 CCL18 CEBPB CEP85L CORO2B CXCL11 DNAI2 DRC8 ELOVL7 FAM107B FAM78A GK5 GPT2 GPX1 GPX5 GRK3 ICOS KLHDC9 M1AP METRNL NALCN NNMT NPHS2 NXNL2 OPN1SW OR5M11 PHGDH POU5F2 RET RWDD2A SCGB2A2 SERPING1 SPATA17 TEC TNRC18 TSLIG3B ZFP36L1 ZNF81

Column: FEB4-14-695-s004.pdf-3-ENSG00000184988
Genes (47): ADM AKAP5 ANKDD1A ARHGAP27 BEX4 BLTP3A CBX8 CCDC185 CIROZ CRADD DIDO1 DROSHA EVX1 FAM131A FHL2 FTCD GDPD1 HLF HSPA13 HSPG2 HTR1E INSL3 IRF7 KCNMB3 KIF26A KIF27 L3MBTL1 LIN7B LYSMD4 MAP3K15 MEIKIN NEK10 OR6X1 ORAI3 PER1 PHGDH PWWP2B RAET1E RASIP1 RGP1 SCN1A SLC25A27 TDRD6 TREM2 TRIM54 WFDC10B ZNF475

Column: FEB4-14-695-s004.pdf-3-TMEM106A
Genes (50): ADM AKAP5 ANKDD1A ARHGAP27 BEX4 BLTP3A CARS1 CBX8 CCDC185 CIROZ CRADD DIDO1 DROSHA EVX1 FAM131A FHL2 FTCD GDPD1 HLF HSPA13 HSPG2 HTR1E INSL3 IRF7 KCNMB3 KIF26A KIF27 KRTAP1-1 L3MBTL1 LIN7B LYSMD4 MAP3K15 MEIKIN NEK10 OR6X1 ORAI3 PER1 PHGDH PLAAT4 PWWP2B RAET1E RASIP1 RGP1 SCN1A SLC25A27 TDRD6 TMEM242 TREM2 TRIM54 WFDC10B

Column: FEB4-14-695-s004.pdf-4-ENSG00000204388
Genes (48): ACACB ACADL ADAMTS1 ANKRD18A APOL6 ARHGEF26 ARVCF BMPR1B C18orf32 C22orf39 CBLIF DCHS2 DEF6 FEZF2 FLCN FUT1 GPAT3 HCN4 HECTD2 HSDL1 IL22RA2 KBTBD3 KCNJ6 KRABD2 L3MBTL4 LONRF1 LRRC2 MLF1 MSX1 MTURN NLGN1 NLRP1 PDCL2 PGBD4 PHLDA2 PSAT1 SERPINA3 SH2D5 SLC51A SNX30 SOX14 TM4SF19 TSC2 TSC22D3 ULBP2 WARS1 ZC2HC1A ZNF385D

Column: FEB4-14-695-s004.pdf-4-HSPA1B
Genes (51): ACACB ACADL ADAMTS1 ANKRD18A APOL6 ARHGEF26 ARVCF ATOH8 BMPR1B C18orf32 C22orf39 CC2D2B DCHS2 DEF6 DPH3 FEZF2 FLCN FUT1 GPAT3 HCN4 HECTD2 HSDL1 IL22RA2 KBTBD3 KCNJ6 KRABD2 L3MBTL4 LOC728392 LONRF1 LRRC2 MLF1 MSX1 MTURN NLGN1 OR51B5 PDCL2 PGBD4 PHLDA2 PSAT1 SERPINA3 SH2D5 SLC51A SNX30 SOX14 SPIN3 TSC2 TSC22D3 ULBP2 WARS1 ZC2HC1A ZNF385D

Column: FEB4-14-695-s004.pdf-5-ENSG00000185958
Genes (46): AMY2B APOL1 ARSG C9orf72 CAPN14 CARMIL1 CCL24 CIMIP2C CYRIA FAM209B GOT1 GPCPD1 GUCY1A1 GUCY1B1 JPH3 KLF4 LCN12 LCP1 LIF MKNK2 MPP3 NBEAL1 NCCRP1 NCF2 NLRP13 NUPR1 OLAH OR4K13 PRSS38 PSMG2 RGS16 SAMSN1 SEM1 SH2B3 SLC38A2 STEAP1 TBC1D9 TLCD4 TLCD4-RWDD3 TM6SF1 TMEM53 TRAM1L1 TSNARE1 TYRP1 ZC3H10 ZNF624

Column: FEB4-14-695-s004.pdf-5-FAM186A
Genes (47): AMY2B APOL1 C9orf72 CAPN14 CARMIL1 CCL24 CIMIP2C CYRIA FAM209B GOT1 GPCPD1 GUCY1A1 GUCY1B1 JPH3 KLF4 LCN12 LCP1 LIF MED12L MKNK2 MPP3 NBEAL1 NCCRP1 NCF2 NLRP13 NUPR1 OLAH OR4K13 PRSS38 PSMG2 RGS16 RWDD3 SAMSN1 SEM1 SH2B3 SLC38A2 STEAP1 TBC1D9 TLCD4 TM6SF1 TMEM53 TRAM1L1 TSNARE1 TYRP1 WIPI1 ZC3H10 ZNF624

Column: FEB4-14-695-s004.pdf-6--
Genes (52): AGO4 BHLHE40 C12orf76 C15orf62 C6orf141 CACNB1 CAMKV CARD9 CASP1 CSF2RA CYSLTR2 DTX3L EID2B ERRFI1 FGFR3 FOXI1 GABRB3 HTR4 IDO1 ISLR KLK13 KLRB1 LPAR6 LRRC8B MACC1 MAN2A2 MRPL42 NDST3 NT5DC4 PGAP6 PIPOX PLXNA3 POU3F2 PTF1A PTRH1 SCN8A SERPINE1 SHMT2 SNED1 SNX13 SOX9 SVOPL TAMALIN TCEAL3 TCHHL1 TJP3 UPK2 VASN YPEL1 ZCWPW2 ZFP28 ZNF133

Column: FEB4-14-695-s004.pdf-6-KRT83
Genes (53): AGO4 BHLHE40 C12orf76 C15orf62 C6orf141 CACNB1 CAMKV CARD9 CASP1 CSF2RA CYSLTR2 DTX3L EHMT2 EID2B ERRFI1 FGFR3 FOXI1 GABRB3 HTR4 IDO1 ISLR KLK13 KLRB1 LPAR6 LRRC8B MACC1 MAN2A2 MRPL42 MTERF4 NDST3 NT5DC4 PGAP6 PIPOX PLXNA3 POU3F2 PTF1A PTRH1 SCN8A SERPINE1 SHMT2 SNX13 SOX9 SVOPL TAMALIN TCEAL3 TCHHL1 TJP3 UPK2 VASN YPEL1 ZCWPW2 ZFP28 ZNF133

Column: FEB4-14-695-s004.pdf-7-ENSG00000186335
Genes (44): ADGRB3 AK4 AKAP12 ANGPTL2 BOLA1 CADPS CAMTA2 CCNA1 CD80 CFAP69 CUTC DDX43 FAM114A1 FAM220A FCRL5 FITM2 GDAP1L1 GPSM1 GSK3B HK2 IFT172 KCNB2 LPIN2 LRRC75A MDGA2 MSX1 MXD1 NRSN1 OR2T7 OR52A1 PHLDB3 PLD6 PLPP5 PPL RBKS SLC26A11 SLC29A3 SLCO2A1 TEKT3 WDR86 ZFYVE1 ZNF157 ZNF239 ZNF485

Column: FEB4-14-695-s004.pdf-7-SLC36A2
Genes (48): ADGRB3 AK4 AKAP12 ANGPTL2 BOLA1 CADPS CAMTA2 CCNA1 CD80 CFAP69 CUTC DDX43 DNAJC28 FAM114A1 FAM220A FCRL5 FITM2 GDAP1L1 GPSM1 GSK3B HK2 IFT172 KCNB2 LPIN2 LRRC75A MDGA2 MICAL2 MSX1 MXD1 NRSN1 OR2T27 OR52A1 PHLDB3 PLD6 PLPP5 PPL RBKS RINL RNF39 SLC26A11 SLC29A3 SLCO2A1 TEKT3 WDR86 ZFYVE1 ZNF157 ZNF239 ZNF485

Column: FEB4-14-695-s004.pdf-8-ENSG00000102287
Genes (10): BTBD3 CD300LB CLDN4 CX3CR1 FOXL2NB KLK11 MAPKBP1 MDGA1 OR10H2 ZNF540

Column: FEB4-14-695-s004.pdf-8-GABRE
Genes (11): BTBD3 CD300LB CLDN4 CX3CR1 FOXL2NB KLK11 MAPKBP1 MDGA1 MT-ND4L OR10H2 ZNF540
